Gene lists read by software from the paper's tables and supplementary files (Rummagene). Names were converted to human gene symbols, whatever the organism studied; row order is not kept.

Genes (5): NRTN, MMP2, BDNF, PTK2, MMP9
Column: lmae097.nxml-TABLE_3-Parameters

Paper: PMC12254571
